Paper: PMC12542319
Source: Rummagene, which extracts columns of genes from supplementary tables. Genes are given as human symbols even where the study used another organism, and not in the table's order.

Column: ANA-98-788-s002.docx-0-Name
Genes (55): RANGAP1, HBD, PHB1, ATP5ME, RALB, CHP1, DNAJB1, PIN1, NDUFS3, SSBP1, PCMT1, SNRPE, SRSF1, ENO2, RPS20, HBA2, MTPN, RPS2, ACO1, APMAP, ECPAS, AUH, HBB, TOLLIP, PURA, ARPC5, PNP, PDLIM5, KTN1, MCTS1, ATP5F1D, SFN, RPS4X, TPI1, MIF, HPX, EIF5A, NCAM1, MT-CO2, ATP6V1B2, CKMT2, PSMC1, FABP3, HMGB2, NDUFB10, APOA1, PSMD2, FGA, DAAM1, COX6B1, RPS3A, ATP5MG, FGG, ARF4, ATP5MF

Column: ANA-98-788-s004.docx-0-FGA
Genes (16): C9, C3, PROS1, LBP, C1QC, CST3, APOD, SERPINA1, C5, IGF2, FGB, GSN, ORM1, LGALS3, APMAP, FGG

Column: ANA-98-788-s004.docx-1-HBB
Genes (18): SHBG, ORM1, HBD, C1QC, APOL1, CA1, MYH2, PEPD, PROS1, CRTAC1, GSN, TTR, C9, HBA2, C5, CTSH, ALB, COMP

Column: ANA-98-788-s001.docx-0-
Genes (151): ATP5F1D, ST13, NDUFB4, EFEMP1, MDH2, NCAM1, HP, SRSF1, MSN, ACOT7, ORM1, C3, UQCRB, ATP6V1B2, ACTB, VCL, BASP1, IMPA1, PHB1, C4B, CPN2, CPB2, HBD, RUFY3, SNCB, COX6B1, VDAC2, OMG, RPS3, COX5B, SERPINA3, H4C1, CAPZA1, SERPINA1, NEFH, GSN, PSMD2, MAP2, HSPA5, NDUFS3, RHOB, C6, GALNT15, HPX, SCG2, APOA1, MT-CO2, LTA4H, YWHAE, NEFM, DBI, HBB, ATP5PB, COTL1, ITIH3, ANXA1, ANXA5, HNRNPM, UBE2N, PROS1, APOD, GANAB, CAP1, YWHAH, TKT, PURA, TAGLN2, HMGB2, GOT2, TPI1, ATP5ME, APP, CANX, GOT1, FGA, C5, PITHD1, CPN1, GGT5, CORO1C, MPZ, CAPG, HSP90AA1, MTPN, CAMK2A, ACTN1, HBA2, PCMT1, C9, MASP1, PRDX2, PRDX6, CST3, PPBP, P4HB, ATP5PO, NUCB1, CALR, RCN1, APOE, SPP1, CSTB, ARHGDIB, APOB, RPS14, APCS, PEPD, NDUFB10, COMP, NACA, NUCLEOLIN, LRG1, CA1, DLAT, DLD, S100A6, APOL1, MIF, C7, SERPING1, TNR, GSTP1, UCHL1, TUBB3, AHSG, ICAM1, LGALS3, GPNMB, HMGB1, FGG, ATP5F1A, C1QC, EEF1E1, BCAP31, YWHAZ, APMAP, KTN1, RPS4X, LDHA, CHI3L1, CHIT1, ENO2, ACO1, SFPQ, NEFL, TGFBI, AHNAK, TTR, CHI3L2, ALB, ATP1A1
